Paper: PMC11546337
Source: Rummagene, which extracts columns of genes from supplementary tables. Genes are given as human symbols even where the study used another organism, and not in the table's order.

Column: ijms-25-11547.nxml-Table_4-Name
Genes (5): CDK2, CSPP1, GAPDH, BMP7, PCNA
